Paper: PMC9583167
Source: Rummagene, which extracts columns of genes from supplementary tables. Genes are given as human symbols even where the study used another organism, and not in the table's order.

Column: Table_4.XLSX-list_of_heritable_hubs-Unnamed_2
Caption: eight experiments, 15 hub OTUs are detected to be heritable (with H2 > 0.10; **Supplementary Table 4**)  Click here for additional data file
Genes (9): F5, F10, NDUFA6, F11, F3, F7, F12, ATP5PF, F8
